Paper: PMC5037635
Source: Rummagene, which extracts columns of genes from supplementary tables. Genes are given as human symbols even where the study used another organism, and not in the table's order.

Column: 12865_2016_Article_170.nxml--Target_gene
Caption: as endogenous controls. All the primers used in these experiments are detailed in Table **2**  Sequences of the primers used in the qRT-PCR and the amplified product sizesGAPDHCD14CD47IL-1βIL-18IL-6IL-8Mcl-1SIRPαTNF-α
Genes (6): GAPDH, CD14, MCL1, CD47, IL18, IL6
